Source: Rummagene, which extracts columns of genes from supplementary tables. Genes are given as human symbols even where the study used another organism, and not in the table's order.

Genes (7): ACE, ACTN3, AMPD1, BDKRB2, IL1RN, NOS3, UCP2
Column: JBS-39-105333.nxml--Genotype

Genes (7): ACE, ACTN3, AMPD1, BDKRB2, LIN9, NOS3, UCP2
Column: JBS-39-105333.nxml--Phenotypes

Paper: PMC8919892
